Paper: PMC6630768
Source: Rummagene, which extracts columns of genes from supplementary tables. Genes are given as human symbols even where the study used another organism, and not in the table's order.

Column: high-throughput-08-00008.nxml--Gene
Caption: proteins from these clusters had many features described above as typical for dark proteins (**Table 5**)  Human gene clusters containing dark proteinsKRTAP3-3KRTAP3-2KRTAP3-1KRTAP1-5KRTAP1-1KRTAP2-1KRTAP4-11KRTAP4-12KRTAP4-4KRTAP4-3KRTAP4-2KRTAP4-1KRTAP17-1Chromosome 21 (q22.11): GYSC-rich, keratin-associated proteinsCLDN17CLDN8KRTAP24-1KRTAP25-1KRTAP26-1KRTAP27-1KRTAP23-1KRTAP13-2KRTAP13-1KRTAP13-3KRTAP13-4KRTAP19-1KRTAP19-2KRTAP19-3KRTAP19-4KRTAP19-533KRTAP6-2KRTAP6-1KRTAP20-1KRTAP20-2KRTAP20-3KRTAP21-1KRTAP8-1KRTAP11-1KRTAP19-8Chromosome X (p11.23): EPG-rich, GAGE and PAGE family proteinsGAGE10GAGE12JGAGE12FGAGE13GAGE2E16GAGE2CGAGE12BGAGE2AGAGE1GAGE4PAGE1PAGE4Chromosome X (p11.22): EP-rich; contains XAGE family proteinsXAGE2BXAGE1BSSX7SSX2BSPANXN5XAGE5XAGE3FAM156A
Genes (54): JCHAIN, ODAM, SPRR2E, FDCSP, MUC7, MS4A4A, SPRR2A, CSN3, SMCP, UTP3, MS4A6E, LCE1E, MS4A4E, LCE3E, MS4A2, MS4A7, LCE1B, MS4A3, SPRR2G, LCE6A, LCE1D, LCE4A, LCE3C, MS4A6A, AMTN, SPRR4, LCE3B, CRCT1, LCE1A, LCE2B, SPRR2F, AMBN, LCE5A, KPRP, HTN3, LCE1F, MS4A5, LCE2D, SPRR1B, LCE2C, SPRR3, LCE2A, PRR27, LCE3D, SPRR2D, SPRR2B, LCE3A, STATH, SMR3B, CSN2, LCE1C, CSN1S1, HTN1, LELP1

Column: high-throughput-08-00008.nxml--Gene_1
Genes (58): XAGE1B, XAGE3, GAGE2A, KRTAP1-5, GAGE10, KRTAP8-1, GAGE4, GAGE2C, SPANXN5, GAGE1, KRTAP4-2, KRTAP19-2, KRTAP21-1, KRTAP20-1, KRTAP4-4, KRTAP24-1, KRTAP19-1, KRTAP19-5, KRTAP4-3, KRTAP1-1, KRTAP13-2, KRTAP19-3, KRTAP6-1, KRTAP4-12, KRTAP25-1, KRTAP13-1, KRTAP4-1, PAGE4, KRTAP19-4, KRTAP4-11, GAGE12F, SSX2B, KRTAP6-2, KRTAP13-3, KRTAP20-3, KRTAP23-1, CLDN17, KRTAP2-1, KRTAP17-1, KRTAP3-1, GAGE12B, KRTAP3-3, KRTAP3-2, KRTAP19-8, KRTAP27-1, KRTAP20-2, CLDN8, XAGE5, KRTAP13-4, GAGE12J, XAGE2, GAGE13, FAM156A, SSX7, KRTAP11-1, GAGE2E, PAGE1, KRTAP26-1
